Paper: PMC4599155
Gene lists read by software from the paper's tables and supplementary files (Rummagene). Names were converted to human gene symbols, whatever the organism studied; row order is not kept.

Column: bmjgast-2014-000019.nxml--Pathway
Caption: into general pathways, with genome-wide association study (GWAS) papers summarised separately, as shown in **table 1**  Summary and pathway overview of candidate genes included in this reviewLipid metabolismLPIN1PPARAPPARGPPARGC1ALipoprotein transport and metabolismAPOEOLR1 (LOX-1)PEMTMTTPCholesterol biosynthesisSREBPF2Oxidative stressUCP3GCLCInflammatory responseIFNL3 (IL28B)IL6IL1CD14TLR4MIFADRB3Metabolic hormonesLEPRMetabolism—transcription factorsCLOCKMTHFRKLF6CHUKHepatic iron accumulationTMPRSS6Profibrogenic factorsAGTR1TGFB1SERPINE 1 (PAI-1)Glucose homoeostasisENPP1 (PC-1)GCKRTCF7L2NeurologicalCNR2NCANMiscellaneousSPINK1ABCB11NR1H4CYP2E1NR1I2FABP2SLC27A5CHDHSAMM50GWASEFCAB4BLTBP3SLC2A1COL13A1LYPLAL1PPP1R3BPARVB
Genes (43): LYPLAL1 TCF7L2 APOE PPP1R3B PPARA NCAN SPINK1 CHUK PPARG LTBP3 MTTP TLR4 NR1I2 MTHFR ADRB3 LEPR PARVB KLF6 IL6 TGFB1 CLOCK COL13A1 AGTR1 CNR2 IL1A LPIN1 NR1H4 CD14 PPARGC1A MIF CRACR2A SLC27A5 SAMM50 GCLC FABP2 SLC2A1 CHDH GCKR ABCB11 CYP2E1 TMPRSS6 PEMT UCP3
